Paper: PMC12732785
Gene lists read by software from the paper's tables and supplementary files (Rummagene). Names were converted to human gene symbols, whatever the organism studied; row order is not kept.

Column: ijms-26-11799.nxml-Table_3-Gene
Genes (47): ACTB, B2M, BACE1, BBC3, BCL2, CAD, CCL2, CCL20, CCL3, CCL5, CDH1, CDH2, CDKN2A, COL1A1, CXCL1, CXCL10, CXCL2, CXCL8, FN1, FOXP3, IFNL2, IFNL3, IL10, IL1A, IL1B, IL6, KLK3, KRAS, MLH1, MYC, NTHL1, NUCLEOLIN, PCNA, RAD17, RARB, SFRP4, SFRP5, SIRT1, SNAI1, TIMP2, TIMP3, TMPRSS2, TNF, TNIP1, VEGFA, VIM, WIF1
